Paper: PMC10363146 (part 23 of 27)
Source: Rummagene, which extracts columns of genes from supplementary tables. Genes are given as human symbols even where the study used another organism, and not in the table's order.

Column: 41598_2023_38681_MOESM1_ESM.pdf-480-STX11
Caption: statistically significant increase of Myc in normal compared to tumour tissue (Supplementary file, Fig. **S1**)  Supplementary Information
Genes (22): ACKR1 BASP1 C4orf46 DDB2 ECEL1 GDPD3 HCAR3 JMJD7-PLA2G4B KNL1 MAB21L2 MORF4L1 NSD2 NXF1 PHF8 POLR3D RRAD SPATC1 SPSB1 TESK2 TF UPF3B ZNF80

Column: 41598_2023_38681_MOESM1_ESM.pdf-480-MST1R
Caption: statistically significant increase of Myc in normal compared to tumour tissue (Supplementary file, Fig. **S1**)  Supplementary Information
Genes (20): C1QL4 CASP3 CD244 DLK2 DSC2 ELF2 HAUS2 ISLR2 MFHAS1 PCDHGA3 PPP2R2A PRDM8 RBMXL1 SLAMF7 SLC7A3 SPICE1 STC1 TIA1 USP1 ZNF8

Column: 41598_2023_38681_MOESM1_ESM.pdf-480-AEBP1
Caption: statistically significant increase of Myc in normal compared to tumour tissue (Supplementary file, Fig. **S1**)  Supplementary Information
Genes (22): CD6 CFAP96 CLEC18B CWF19L2 DNAH3 DTX4 EEIG2 GLOD5 HNRNPC IKBKB MCHR1 MIER1 NPPA PARP6 PENK PKIA PTP4A3 RCE1 RINL TRA2B VWA5B2 WDR5B

Column: 41598_2023_38681_MOESM1_ESM.pdf-480-ADAMTS2
Caption: statistically significant increase of Myc in normal compared to tumour tissue (Supplementary file, Fig. **S1**)  Supplementary Information
Genes (23): ACAT2 CIMIP6 DLL4 DNAJC5B GIPC2 HNRNPR ITLN1 LRP5 MDK MMP2 PLK3 POU2F3 PROSER3 PSME3IP1 PVRIG SAA4 SGPL1 TCEA1 TSPAN19 UBAP1 ZNF567 ZNF658 ZNF691

Column: 41598_2023_38681_MOESM1_ESM.pdf-480-ERICH1
Caption: statistically significant increase of Myc in normal compared to tumour tissue (Supplementary file, Fig. **S1**)  Supplementary Information
Genes (25): ADAM7 AGER AKAP12 AQP1 ARF4 CDHR1 CLCN6 CPN1 DPYSL3 IER5 IGFBP2 LRRC15 MARCKSL1 MGST1 MS4A14 NUTM2F PRDM10 RGS1 SIAH1 SIK2 TCAF2 TRIM59 VBP1 WNT7B ZNF785

Column: 41598_2023_38681_MOESM1_ESM.pdf-480-GPR143
Caption: statistically significant increase of Myc in normal compared to tumour tissue (Supplementary file, Fig. **S1**)  Supplementary Information
Genes (23): ADAM2 AOC2 APOL6 ATP2A1 AUH CLDN14 CYP4A22 FASLG IGSF1 INO80 MAK MORC2 NKX3-1 PSD3 RTL3 RUNX2 SLC28A1 SNRNP40 SPACA6 TREH TTC21A TVP23A YARS1

Column: 41598_2023_38681_MOESM1_ESM.pdf-481-ISYNA1
Caption: statistically significant increase of Myc in normal compared to tumour tissue (Supplementary file, Fig. **S1**)  Supplementary Information
Genes (24): CCDC39 CFAP44 CHST1 CNTN6 COL23A1 DNM1 FCRL6 GOLGA6B GPA33 GPR183 HDIP1 HIVEP1 HMX3 ITGB6 LY6H MASP2 PTPN3 SIRAL2 STC2 STK3 TLE4 UNC5A ZNF526 ZNF805

Column: 41598_2023_38681_MOESM1_ESM.pdf-481-KCNJ13
Caption: statistically significant increase of Myc in normal compared to tumour tissue (Supplementary file, Fig. **S1**)  Supplementary Information
Genes (25): AIMP1 AMER2 ATCAY C11orf21 CDH2 CLEC18A DPF1 FZD10 GBP5 HINFP HLA-DQA1 KIF21B LSM14A NANOG OR1J2 OR51A7 P2RY10 PAXBP1 RNF182 TAS2R14 THAP9 TMTC2 XBP1 ZNF732 ZNF841

Column: 41598_2023_38681_MOESM1_ESM.pdf-481-KIAA1432
Caption: statistically significant increase of Myc in normal compared to tumour tissue (Supplementary file, Fig. **S1**)  Supplementary Information
Genes (22): AKAP13 CAMSAP1 CTSW DCLK3 GLP2R GMEB1 GPR85 HSBP1 HSPA6 IFNA2 IRGM KCNK9 MYBPC2 OR51S1 PHACTR4 SLC75A1 SRSF10 TJP1 TNFAIP6 UNC79 WNT1 ZSCAN22

Column: 41598_2023_38681_MOESM1_ESM.pdf-481-MEX3B
Caption: statistically significant increase of Myc in normal compared to tumour tissue (Supplementary file, Fig. **S1**)  Supplementary Information
Genes (23): ACO1 ADAMTS9 ANKRD27 BNIP3L CEBPG CFAP57 ENTPD7 FFAR3 FGF14 HEY1 IGSF9 INTS4 KIR2DL1 MRRF NLGN3 NOP14 OR1Q1 PCDHGC4 PLEKHS1 POLD3 SGCB TAS2R4 TTPA

Column: 41598_2023_38681_MOESM1_ESM.pdf-481-PLXDC1
Caption: statistically significant increase of Myc in normal compared to tumour tissue (Supplementary file, Fig. **S1**)  Supplementary Information
Genes (23): AJUBA BCO1 CAVIN4 CCL20 CD22 CHMP5 CHORDC1 CHTOP FAM228A FLT3 GCKR GZMK HOXD13 IL13RA1 KLRB1 KRT80 MMP7 PAEP RIPK2 RNF19A SRSF11 TSTD2 UGT2A1

Column: 41598_2023_38681_MOESM1_ESM.pdf-481-REEP3
Caption: statistically significant increase of Myc in normal compared to tumour tissue (Supplementary file, Fig. **S1**)  Supplementary Information
Genes (23): ACBD3 ADAMTS7 BEAN1 C9orf40 CCDC117 CDC26 CITED4 COL15A1 GRAPL HOXB2 LOXL2 MEI1 MSI1 NAV3 NFKBIZ NRG1 PITX3 PPM1N SGIP1 SLC8A3 UBASH3B UHRF2 ZNF7

Column: 41598_2023_38681_MOESM1_ESM.pdf-481-RTN3
Caption: statistically significant increase of Myc in normal compared to tumour tissue (Supplementary file, Fig. **S1**)  Supplementary Information
Genes (25): ALPK3 C5orf58 CATSPERQ CDK17 CDK20 CPXM1 DNAH6 GTF2E2 KCND1 KLHL29 KLHL6 MSANTD2 NAALADL2 NCR1 NPTX2 NRBP2 NUTM2G PCDHGA6 PCDHGB1 PDLIM4 PISD RBM5 SLC9C1 STIP1 UBD

Column: 41598_2023_38681_MOESM1_ESM.pdf-481-SLC4A7
Caption: statistically significant increase of Myc in normal compared to tumour tissue (Supplementary file, Fig. **S1**)  Supplementary Information
Genes (24): ADAMTS2 C2CD4A CD180 CEACAM19 CHD7 ETV6 FAM120AOS FBN2 GDF3 LRP2BP LRRC4C NIPAL4 NOLC1 OR10AD1 PABPC1 PDZRN3 PHYHIPL PLPP5 PRPF39 RANBP1 RBM20 RFTN2 SMCO3 TM4SF20

Column: 41598_2023_38681_MOESM1_ESM.pdf-481-SOX7
Caption: statistically significant increase of Myc in normal compared to tumour tissue (Supplementary file, Fig. **S1**)  Supplementary Information
Genes (23): CD247 CLEC2D DCAF12 ECE1 FAM114A2 FNBP4 GNB4 GRM4 MMP11 PCDHGA12 PFKFB1 PPP1R16B PRF1 PTDSS1 RAB33B SAA2 SAMD3 SETX SLC1A5 SLC38A5 TMEFF2 UGT3A2 ZNF557

Column: 41598_2023_38681_MOESM1_ESM.pdf-481-TRANK1
Caption: statistically significant increase of Myc in normal compared to tumour tissue (Supplementary file, Fig. **S1**)  Supplementary Information
Genes (21): ADAM19 ADAMTS14 ANOS1 C4orf33 CCN1 CD80 FAM13C GFI1 NKG7 PYHIN1 RND3 SCD SKIL SLC17A9 SP140 TDRD1 TEAD4 TGM2 TNFRSF10B YPEL4 ZNF706

Column: 41598_2023_38681_MOESM1_ESM.pdf-481-UBE2R2
Caption: statistically significant increase of Myc in normal compared to tumour tissue (Supplementary file, Fig. **S1**)  Supplementary Information
Genes (26): BUD13 CARS1 CCRL2 CGB8 CLDN9 CORO1C FANCC GLE1 GNL3 HAUS3 KDELR2 KDELR3 LPAR4 OR1J1 PCDHGB3 S100PBP SH2D1A SIGLEC8 SPRY1 TMEM151B TRIM66 TSC1 TYW2 UBA3 UBR5 ZNF326

Column: 41598_2023_38681_MOESM1_ESM.pdf-482-ZNF200
Caption: statistically significant increase of Myc in normal compared to tumour tissue (Supplementary file, Fig. **S1**)  Supplementary Information
Genes (22): ANKRD2 BEND4 BIRC2 CXCR4 DERL3 DHX33 DNPH1 EIF4EBP1 EOMES FDXR H1-3 IRS1 JPH3 KLF10 LAMC2 LBH LNP1 NEK10 NIP7 NIPSNAP3B RCN1 RPE65

Column: 41598_2023_38681_MOESM1_ESM.pdf-482-SUMO1P1
Caption: statistically significant increase of Myc in normal compared to tumour tissue (Supplementary file, Fig. **S1**)  Supplementary Information
Genes (21): ANOS1 ARHGAP29 CAV2 CBR4 CHST6 DEFA1B DIAPH3 FGFR4 FPR2 GARNL3 LENG8 LGSN MSL3 NRN1 PAK3 RBPMS RHOJ SCLT1 SZT2 TLL2 TNFRSF9

Column: 41598_2023_38681_MOESM1_ESM.pdf-482-ARL6IP6
Caption: statistically significant increase of Myc in normal compared to tumour tissue (Supplementary file, Fig. **S1**)  Supplementary Information
Genes (23): AS3MT C12orf56 CCDC7 CDKN2B CST1 DIP2A DSC1 ERI1 FAM76B FMO3 GPM6A IL37 KCNH4 KRT17 LAX1 MTAP MTF2 NONO POLR1G RUNX1 SET STT3A VAMP1

Column: 41598_2023_38681_MOESM1_ESM.pdf-482-C19orf23
Caption: statistically significant increase of Myc in normal compared to tumour tissue (Supplementary file, Fig. **S1**)  Supplementary Information
Genes (23): AGO2 ATP5MC2 CASP7 CD300E CNGB1 DNAH14 GCK GJB7 GPRC5A ICOS LEPR MEGF11 P2RX5 PABPC3 PRR16 RBM7 SAE1 SLC2A3 SLC7A5 SPARCL1 ST8SIA1 TRPA1 ZBTB5

Column: 41598_2023_38681_MOESM1_ESM.pdf-482-C2CD4B
Caption: statistically significant increase of Myc in normal compared to tumour tissue (Supplementary file, Fig. **S1**)  Supplementary Information
Genes (25): ANKK1 AVPR2 CD96 CLDN6 CRIPTO3 DNAH2 DSCAM FOCAD GPATCH8 ITGB3BP LIMS1 MELTF PCDHGA11 SF1 SLC25A37 SLC2A14 SURF4 TAS2R5 TEX10 TNK2 TRPM8 ZBTB49 ZDHHC19 ZNF169 ZNF782

Column: 41598_2023_38681_MOESM1_ESM.pdf-482-CARD14
Caption: statistically significant increase of Myc in normal compared to tumour tissue (Supplementary file, Fig. **S1**)  Supplementary Information
Genes (24): AHNAK2 ATP8B1 BACH1 CHRNA3 CIMIP2A DUSP1 GOLGA1 GSG1L HLA-DRB5 IL17REL LIMS2 LTA PAFAH1B2 PCDH18 PLEKHF2 PRIMPOL RGS3 RHOXF1 TSPYL6 UGCG VIPR2 YBX3 YWHAZ ZCCHC12

Column: 41598_2023_38681_MOESM1_ESM.pdf-482-CXCL9
Caption: statistically significant increase of Myc in normal compared to tumour tissue (Supplementary file, Fig. **S1**)  Supplementary Information
Genes (23): ADGRB1 ARL4C BCL11B CAV1 CD70 CDK2 CDKN2AIP CSRP1 DNAJC25 ECHDC1 ELAPOR1 FCAR GNG10 GTSF1L HNF4G LPIN3 PDE7A PFKFB3 PIK3R6 PTGDR ROBO3 TTC9C WT1

Column: 41598_2023_38681_MOESM1_ESM.pdf-482-GOLGA2
Caption: statistically significant increase of Myc in normal compared to tumour tissue (Supplementary file, Fig. **S1**)  Supplementary Information
Genes (24): BZW2 CD72 CDC7 CUTA DNAJC12 DRAM1 EEF1G FREY1 GPR174 IFIT5 KCNB2 LAX1 LRRC34 MED17 MEDAG PCDHGC5 PIWIL4 SCN11A SLC4A10 TDRP TMEM45A UNC5CL ZNF202 ZNF235

Column: 41598_2023_38681_MOESM1_ESM.pdf-482-HAPLN3
Caption: statistically significant increase of Myc in normal compared to tumour tissue (Supplementary file, Fig. **S1**)  Supplementary Information
Genes (21): AKAP5 ATP6V1G1 CTHRC1 CXCL13 CYRIB DIAPH2 DNAH1 EPB41L3 FCRL3 FSTL1 GPR61 IKZF5 IMPG1 LTB4R2 NKX2-5 PRPF38A RNASE10 TJP2 TRA2A URI1 ZNF22

Column: 41598_2023_38681_MOESM1_ESM.pdf-482-LDHAL6A
Caption: statistically significant increase of Myc in normal compared to tumour tissue (Supplementary file, Fig. **S1**)  Supplementary Information
Genes (24): ABCC2 ADAM23 AGAP5 ARRDC3 CYTL1 DDX42 DUSP4 DYNC1LI2 EBF2 ERF FRG1 H3C7 IL23R IL7R LDLR LTBP3 MSMO1 NDST3 NKTR NPY5R PROSER3 SPATA31G1 UBAP2 ZNF250

Column: 41598_2023_38681_MOESM1_ESM.pdf-482-LOC100190986
Caption: statistically significant increase of Myc in normal compared to tumour tissue (Supplementary file, Fig. **S1**)  Supplementary Information
Genes (22): ABCC2 ADAMTS4 ANKRD49 CCIN CPT1C DDX52 DYRK2 ESYT2 ETV1 FDFT1 FZD6 IL18 IL2RB IQCB1 ISCA1 MAP3K7CL MCPH1 NFAT5 SAT1 TCIM TPBG ZNF436

Column: 41598_2023_38681_MOESM1_ESM.pdf-483-MFI2
Caption: statistically significant increase of Myc in normal compared to tumour tissue (Supplementary file, Fig. **S1**)  Supplementary Information
Genes (18): ANKRD27 BEST3 DIAPH2 EEF1A1 ITPR3 NBPF15 NSMCE2 PPHLN1 PSMB5 RPL13A RPS25 RPS26 SPN STPG4 TAGLN TANK UACA UBE3D

Column: 41598_2023_38681_MOESM1_ESM.pdf-483-MINK1
Caption: statistically significant increase of Myc in normal compared to tumour tissue (Supplementary file, Fig. **S1**)  Supplementary Information
Genes (19): ARSG BIRC7 CACNG6 EEF1B2 ETHE1 KCNIP3 NLRC3 PPP1R14A RNF41 RPL22 RPS29 RPS3A SSRP1 TARS2 TBCA TENT2 UGT2B10 USP54 VSTM1

Column: 41598_2023_38681_MOESM1_ESM.pdf-483-MLL4
Caption: statistically significant increase of Myc in normal compared to tumour tissue (Supplementary file, Fig. **S1**)  Supplementary Information
Genes (19): EIF3H FAM204A FBXO22 GPR26 KDELR1 LRCH1 LRRC73 NME2 PAX8 PTP4A1 RPL10A RPL3 RPS2 SEC14L1 STARD3NL TATDN1 TGDS USPL1 ZPR1

Column: 41598_2023_38681_MOESM1_ESM.pdf-483-MOXD1
Caption: statistically significant increase of Myc in normal compared to tumour tissue (Supplementary file, Fig. **S1**)  Supplementary Information
Genes (18): CPA1 CYRIB FCHO2 GPR15LG MCAM NEDD1 NPM1 PCBD1 PTTG1IP RPL4 RPS4X SIK1 SPRYD7 STAT5A TBX18 TDRP TGOLN2 ZSCAN12

Column: 41598_2023_38681_MOESM1_ESM.pdf-483-MRPL2
Caption: statistically significant increase of Myc in normal compared to tumour tissue (Supplementary file, Fig. **S1**)  Supplementary Information
Genes (20): AAMP BLOC1S6 C19orf33 CTSG FCRL3 FHOD3 MLLT10 NEK3 NR2C1 PUF60 RPL18A RPS18 RPS5 SLA2 SPATA6L SYT2 TGFBR2 UTP23 ZNF584 ZNG1E

Column: 41598_2023_38681_MOESM1_ESM.pdf-483-MRPL37
Caption: statistically significant increase of Myc in normal compared to tumour tissue (Supplementary file, Fig. **S1**)  Supplementary Information
Genes (16): ABCB1 CDC42EP4 GALNT9 GNPAT GYPA NSMCE4A PODXL2 RABGGTB RPL37A RPS3 S100A1 SLC35D2 TKT TLL2 UTP25 ZSCAN2

Column: 41598_2023_38681_MOESM1_ESM.pdf-483-MRPS5
Caption: statistically significant increase of Myc in normal compared to tumour tissue (Supplementary file, Fig. **S1**)  Supplementary Information
Genes (18): ACER2 CDC42BPA CDKN2A HIF3A KCNQ2 NCR1 NOP53 PCBP2 PCDHGC5 PPP2CB RIN2 RPL41 RPS9 SLC16A6 SMAGP TLR10 TMEM14C VPS54

Column: 41598_2023_38681_MOESM1_ESM.pdf-483-MYLK
Caption: statistically significant increase of Myc in normal compared to tumour tissue (Supplementary file, Fig. **S1**)  Supplementary Information
Genes (18): ACSL5 CNN1 CRIM1 HIPK4 HSPD1 KCTD4 PCID2 PHB2 RARRES1 RIOK1 RPL7 SERPINB6 SIGLEC6 SLC44A4 SNAPC1 TMEM67 TNFRSF10B YOD1

Column: 41598_2023_38681_MOESM1_ESM.pdf-483-MYO9A
Caption: statistically significant increase of Myc in normal compared to tumour tissue (Supplementary file, Fig. **S1**)  Supplementary Information
Genes (19): ACP1 ACTN2 ADH1A CWC25 DCTN2 HSPB2 IFIT2 LY6G6F NKRF PDZK1 PIAS4 RASSF3 RIPK2 RPLP0 SERPIND1 STEAP2 TP53 TYW2 ZNF526

Column: 41598_2023_38681_MOESM1_ESM.pdf-483-NACAP1
Caption: statistically significant increase of Myc in normal compared to tumour tissue (Supplementary file, Fig. **S1**)  Supplementary Information
Genes (18): ACTA2 AMBP APOC3 CYSLTR2 DNAH5 IGF2R IL36R MBL2 NLN PLEKHA6 POLRMT ROPN1L RPL6 RPS12 SNCG TACC1 TPT1 TRNP1

Column: 41598_2023_38681_MOESM1_ESM.pdf-483-NACA
Caption: statistically significant increase of Myc in normal compared to tumour tissue (Supplementary file, Fig. **S1**)  Supplementary Information
Genes (17): AGBL5 ASMT BCAR3 DCTD IPO4 ITGB3 MIXL1 NPY1R PLSCR1 PPWD1 RPS16 RPS20 SPDYE3 SUPT5H TAGLN3 TRPC4 TSPAN2

Column: 41598_2023_38681_MOESM1_ESM.pdf-484-Coexpressed_genes_with_Myc_in_KIRP_Normal_
Caption: statistically significant increase of Myc in normal compared to tumour tissue (Supplementary file, Fig. **S1**)  Supplementary Information
Genes (27): ADAM12 ADAMTS2 ADGRE2 ALDH1L2 CEMIP2 CLCF1 DCLK1 DLC1 GZMH HAPLN3 HAVCR1 IFI16 KBTBD2 LILRA4 LPAR1 MAMLD1 MCL1 MYADM NAV3 OASL OSMR RHOH SERPINE1 SLC2A14 STK17B TDO2 TNFAIP3

Column: 41598_2023_38681_MOESM1_ESM.pdf-484-Unnamed_0
Caption: statistically significant increase of Myc in normal compared to tumour tissue (Supplementary file, Fig. **S1**)  Supplementary Information
Genes (26): ADAMTS12 AGFG1 APBA2 ARF6 BAZ1A CCDC80 CCL2 CCN1 CHIC2 COL3A1 COL4A1 CSGALNACT2 ETS1 FHL2 GLIPR1 HELB ICAM1 IL13RA1 IL7R LBR LIF LILRB2 RARA SBNO2 SLC9B2 TNFSF8

Column: 41598_2023_38681_MOESM1_ESM.pdf-484-Unnamed_1
Caption: statistically significant increase of Myc in normal compared to tumour tissue (Supplementary file, Fig. **S1**)  Supplementary Information
Genes (27): ADAMTS1 AFAP1 APOBEC3A BATF3 C1R CCDC141 CCL7 CDC42SE1 CEBPB CLDN6 CSF2RB DCUN1D3 DUSP10 GDF5 IL1R1 LHFPL2 NUMBL PANX1 POTEM PPP1R18 PRDM1 RELT S100A9 SAMHD1 SIGLEC5 SLC2A10 SVEP1

Column: 41598_2023_38681_MOESM1_ESM.pdf-484-Unnamed_2
Caption: statistically significant increase of Myc in normal compared to tumour tissue (Supplementary file, Fig. **S1**)  Supplementary Information
Genes (27): ARL4C BCL2A1 C5AR1 CD300LB CDC42EP1 CDV3 CLEC4C COL1A2 DDX21 FGF7 FSTL3 GPR183 KLF6 NABP1 PLK3 PODN REG3G SAMD4A SELE SERPINB2 SMAP2 SOCS3 SPRY1 TDG TMEM217 TMEM71 WNT2B

Column: 41598_2023_38681_MOESM1_ESM.pdf-484-Unnamed_3
Caption: statistically significant increase of Myc in normal compared to tumour tissue (Supplementary file, Fig. **S1**)  Supplementary Information
Genes (27): ACTR3 AKAP12 C1S CD86 COL6A3 CRACR2A CTTNBP2NL CXCL8 ETS2 FFAR2 HECA HIVEP1 LUM MAP7D3 NLRP12 OPN1MW PALLD PGM2 PIM1 PLEKHG1 PRXL2C SERPINB1 SLAMF1 STAT3 STEAP4 THBS1 ZCCHC12

Column: 41598_2023_38681_MOESM1_ESM.pdf-484-Unnamed_4
Caption: statistically significant increase of Myc in normal compared to tumour tissue (Supplementary file, Fig. **S1**)  Supplementary Information
Genes (27): ADD2 CD93 CP DACT1 FFAR3 FOSB GEM HIVEP3 IRF1 KLF4 LILRA5 LYZ MAK NCOA7 NFATC2 PDE4B PLEKHO2 RASSF5 RHOU SERPINB8 SERPINH1 SHC1 SHISAL2A SOX7 TNFRSF1A TSHZ3 TXLNB

Column: 41598_2023_38681_MOESM1_ESM.pdf-484-Unnamed_5
Caption: statistically significant increase of Myc in normal compared to tumour tissue (Supplementary file, Fig. **S1**)  Supplementary Information
Genes (26): ADGRE3 CD300E CD69 CD96 CGAS COL10A1 CSF1 CXCR4 CYRIA EGR3 HAS2 HRH1 IL6 MXD1 NLRP3 P2RY10 PLAUR PTPN1 RBMS1 RGS1 RND3 SELL SPSB1 THBD TP53BP2 TSHZ2

Column: 41598_2023_38681_MOESM1_ESM.pdf-484-Unnamed_6
Caption: statistically significant increase of Myc in normal compared to tumour tissue (Supplementary file, Fig. **S1**)  Supplementary Information
Genes (27): ACBD3 AQP9 ARID5B AXL BACH1 CCL18 DSE EEIG2 ELF1 FBN1 GBP1 GNL3L GPR171 HP IRF8 LCP2 MEFV MMP25 NINJ2 PELO PPP1R15A RAP2B RASSF2 RNASE2 THBS2 THEMIS2 TUBA1A

Column: 41598_2023_38681_MOESM1_ESM.pdf-484-Unnamed_7
Caption: statistically significant increase of Myc in normal compared to tumour tissue (Supplementary file, Fig. **S1**)  Supplementary Information
Genes (26): AFF3 CCL8 CEP170 CLEC12A COL16A1 GATA6 GRAMD1A IL24 INHBA ISG20 ITK KRT1 LMNB1 LZTS1 MCEMP1 MEX3C MMP19 PYHIN1 SEC24D SECTM1 SLIT3 SPHK1 SULT1C4 TFE3 TICAM1 TNFRSF9

Column: 41598_2023_38681_MOESM1_ESM.pdf-484-Unnamed_8
Caption: statistically significant increase of Myc in normal compared to tumour tissue (Supplementary file, Fig. **S1**)  Supplementary Information
Genes (26): AHR BCL3 CDKN3 CHST11 CLEC5A CNN2 CNR1 DNAI3 DPPA4 DTX3L EIF4A1 GJA1 GZMB IFFO2 INHBB LAMA4 LILRA3 MS4A7 OLFML2B PIM2 SERPINB9 SLFN11 SNAI1 ZFP36 ZNF474 ZYX

Column: 41598_2023_38681_MOESM1_ESM.pdf-484-Unnamed_9
Caption: statistically significant increase of Myc in normal compared to tumour tissue (Supplementary file, Fig. **S1**)  Supplementary Information
Genes (25): ADAMTS4 ANKRD1 ATP8B2 CD28 CEMIP CSF3 FSTL1 KCTD10 MBNL1 MMP2 NAA15 NAMPT PARP9 PODNL1 PTPRE RND1 S100A3 SLC26A2 SLC2A3 STX11 TCF4 TRAT1 TRIB1 UGCG ULBP2

Column: 41598_2023_38681_MOESM1_ESM.pdf-485-CFH
Caption: statistically significant increase of Myc in normal compared to tumour tissue (Supplementary file, Fig. **S1**)  Supplementary Information
Genes (27): ACKR1 APOBEC3B CBFB CD8B CDKN1A COL15A1 DNAJB5 ELK3 FCGR2A GBP2 GPA33 KIR2DL3 LAPTM5 LILRB4 LRG1 MPEG1 MUSK NOLC1 OSM POLR3D RBM7 SLC25A53 SMIM43 TEAD3 TPM3 TULP3 WDR44

Column: 41598_2023_38681_MOESM1_ESM.pdf-485-NCF2
Caption: statistically significant increase of Myc in normal compared to tumour tissue (Supplementary file, Fig. **S1**)  Supplementary Information
Genes (27): ARFGAP3 CA9 CELF2 CIMAP1C CLEC17A CTSS GALNT5 GNA13 GPR84 GZMA HCK IL7 LMCD1 LURAP1L OGFRL1 PLEK RAB8B RAET1L RFX2 SCIMP SH3PXD2B SMARCA5 TAC1 TCF7 TMEM119 TNFSF13B TNMD

Column: 41598_2023_38681_MOESM1_ESM.pdf-485-FCGR1B
Caption: statistically significant increase of Myc in normal compared to tumour tissue (Supplementary file, Fig. **S1**)  Supplementary Information
Genes (27): AFF2 APOL6 ARL5B BHLHE40 BICD1 CD209 CD302 CD48 CD7 CDH11 CFHR4 DEPP1 EPHA2 IL4R ITGBL1 JUNB LAX1 LILRB3 PPRC1 PTGIR PTPN22 RFTN1 RIPOR2 SELPLG SPRY2 TLR8 ZFP36L2

Column: 41598_2023_38681_MOESM1_ESM.pdf-485-PDLIM1
Caption: statistically significant increase of Myc in normal compared to tumour tissue (Supplementary file, Fig. **S1**)  Supplementary Information
Genes (26): ACTG1 ADAMTS3 ADGRG3 ANTXR1 CD53 CDK2 CORO1C CSRNP1 FAM110D FCGR1A KLRB1 LRP1 MFSD2B NALCN PCDHGC3 PRF1 RHPN2 RNASE3 SOX4 TGFBR1 TNC TNFSF9 UBE2J1 VIM WDR43 XCR1

Column: 41598_2023_38681_MOESM1_ESM.pdf-485-FCGR1C
Caption: statistically significant increase of Myc in normal compared to tumour tissue (Supplementary file, Fig. **S1**)  Supplementary Information
Genes (27): ADA AEN ASAP1 CALU CD247 CFP ELF3 EVI2B FPR3 FUT4 GUCY1A2 GZMK HTR7 IFNGR2 IL10RA LRRC59 NFKBIZ PEA15 PGM2L1 RASGEF1B SIGLEC9 SLAMF6 SOX9 SP1 SPC25 TAGAP ZSWIM4

Column: 41598_2023_38681_MOESM1_ESM.pdf-485-TIMP2
Caption: statistically significant increase of Myc in normal compared to tumour tissue (Supplementary file, Fig. **S1**)  Supplementary Information
Genes (24): ADAMDEC1 ANXA1 APOBEC3F ART4 CEACAM3 CHRDL2 CHSY3 CST7 CXCR6 DDX5 EPB41L2 FOSL1 IFNG NAALAD2 PLTP PTPRC RGS18 RUNX2 SERTAD1 SIGLEC6 SPARC TBX21 TNFRSF1B ZFAND4

Column: 41598_2023_38681_MOESM1_ESM.pdf-485-CSF3R
Caption: statistically significant increase of Myc in normal compared to tumour tissue (Supplementary file, Fig. **S1**)  Supplementary Information
Genes (27): CD163 CD300C CD44 CD8A COL1A1 CPED1 DCN DCP1A FGR FYB1 GXYLT2 HSPB8 LAMP3 LMNA PADI1 RUNX3 S100Z SEMA3A SRF STK4 TCL1A TEAD4 TGFB3 TRPC4 WDR82 ZBTB8A ZFPM2

Column: 41598_2023_38681_MOESM1_ESM.pdf-485-MMP14
Caption: statistically significant increase of Myc in normal compared to tumour tissue (Supplementary file, Fig. **S1**)  Supplementary Information
Genes (27): ADAM19 AEBP1 ANKRD50 B3GNT5 CHSY1 CNN3 CNTNAP1 COL5A1 CREB5 FCMR FCN1 FMNL1 GGT5 GPR65 HAS1 JAK1 KIF18A LDLRAD3 MAP1B NFIL3 NPFFR2 RET SEMA7A ST8SIA4 TEC TMEM59L TREML2

Column: 41598_2023_38681_MOESM1_ESM.pdf-485-CRISPLD2
Caption: statistically significant increase of Myc in normal compared to tumour tissue (Supplementary file, Fig. **S1**)  Supplementary Information
Genes (27): ALAS1 AOAH BTK CAMSAP1 CD300LF CD3G CFHR1 CRLF3 CRTAM DYRK2 ENAH GBP5 HEPH IGFLR1 IL13 ITGA4 KLHL6 LACC1 LCP1 LY9 MACC1 OMD PIWIL4 PPP1R15B PRRX1 RGS16 TIMP1

Column: 41598_2023_38681_MOESM1_ESM.pdf-485-NFE2
Caption: statistically significant increase of Myc in normal compared to tumour tissue (Supplementary file, Fig. **S1**)  Supplementary Information
Genes (24): ABL2 APOBEC3C CCL5 CD84 CNR2 COL8A1 EMILIN2 FCGR3A FPR1 HELZ2 IL2RA ITPKC MDM2 MICAL2 NKAIN1 PLAC8 POU2F2 PXDC1 RNF122 RUNX1 SACS SH2B3 SH2D1A THEMIS

Column: 41598_2023_38681_MOESM1_ESM.pdf-485-KLRD1
Caption: statistically significant increase of Myc in normal compared to tumour tissue (Supplementary file, Fig. **S1**)  Supplementary Information
Genes (24): ADGRG4 BEST1 C1orf198 CFHR3 COL5A2 CYBB DOCK2 DYRK3 FKBP10 FRMD6 GIT2 GRIN2A HSF5 IKZF3 IRF9 ITGB1 LRRC25 MICAL2 RGS4 SIRPB2 SLC32A1 TIGIT TNFRSF12A XYLT1

Column: 41598_2023_38681_MOESM1_ESM.pdf-486-NID2
Caption: statistically significant increase of Myc in normal compared to tumour tissue (Supplementary file, Fig. **S1**)  Supplementary Information
Genes (27): ARHGEF6 ARRDC5 BMAL2 CFAP210 CTLA4 HGF IL18RAP IL2RB IRF4 LILRA6 MAP3K7 PCOLCE PIK3CG PXDN RCSD1 SCARF2 SFRP2 SIRPB1 SIRPD SLA2 TNFRSF10B TUT7 ULBP1 USP6NL VCL XIRP1 ZNF831

Column: 41598_2023_38681_MOESM1_ESM.pdf-486-GNA15
Caption: statistically significant increase of Myc in normal compared to tumour tissue (Supplementary file, Fig. **S1**)  Supplementary Information
Genes (24): ACAP1 ASIP B4GALT5 CD163L1 CD3D CHRM2 CLDN4 CPXM1 EMB ETV6 FLI1 GARRE1 HAS3 HERPUD2 ITGAM LILRB5 LTA NLRP10 PHLDA1 RAB32 RASA3 RIGI SMCHD1 ZHX2

Column: 41598_2023_38681_MOESM1_ESM.pdf-486-KRT80
Caption: statistically significant increase of Myc in normal compared to tumour tissue (Supplementary file, Fig. **S1**)  Supplementary Information
Genes (26): ARHGAP30 BTLA CCDC50 CCDC88A CCL21 CTSG CXCR2 FST GRAP2 HLA-DQA2 IL34 ITSN1 JAML LILRB1 MFHAS1 MRC1 PARP15 PLA2G2D PUM3 SEL1L3 SFRP4 SLFN5 STXBP1 TLR10 TMEM156 TUFT1

Column: 41598_2023_38681_MOESM1_ESM.pdf-486-NCKAP1L
Caption: statistically significant increase of Myc in normal compared to tumour tissue (Supplementary file, Fig. **S1**)  Supplementary Information
Genes (27): BASP1 CD33 DENND5A DNAJB1 EDN2 FCAR FCGR2B FCRL5 FKBP7 GPR141 HLA-DRA HMGA1 IRF7 ISLR KLF16 LSP1 LY86 PIP5K1A RAC2 RBMXL1 RGPD8 SERPINF1 SERTAD2 TNFSF11 TRIM38 TWIST1 XRCC2

Column: 41598_2023_38681_MOESM1_ESM.pdf-486-MYO1F
Caption: statistically significant increase of Myc in normal compared to tumour tissue (Supplementary file, Fig. **S1**)  Supplementary Information
Genes (27): ALOX5AP CCN5 CD3E CILP FCRL2 FCRL6 FGD2 FGF10 FRMD4B GALNT1 GNAO1 HCLS1 IL18BP JAK3 KLRK1 MMP11 MSN NID1 PAG1 PAK3 RAP1B RCN3 RELA RELB RUBCNL SIGLEC7 TTLL7

Column: 41598_2023_38681_MOESM1_ESM.pdf-486-LAMA2
Caption: statistically significant increase of Myc in normal compared to tumour tissue (Supplementary file, Fig. **S1**)  Supplementary Information
Genes (27): ARHGAP15 ASPHD1 C19orf38 CCDC120 CD4 CD5 CLEC4A CLEC7A COL6A5 CYTIP EEPD1 EVI2A FANCA GFRA2 GRM4 ICAM4 LIMK2 MIDEAS MNDA NIBAN3 RRAD S100A2 SIGLEC8 TRAM2 TSC22D2 VCAM1 WDFY4

Column: 41598_2023_38681_MOESM1_ESM.pdf-486-RARRES3
Caption: statistically significant increase of Myc in normal compared to tumour tissue (Supplementary file, Fig. **S1**)  Supplementary Information
Genes (26): ARHGAP17 ARID5A BMPER C1orf162 CCR3 CD180 FCRLA FDCSP FGFR1 FRZB GNAI3 ITGB2 KDM6B LHFPL6 MGP MLKL PCDHB12 PIK3R5 PRG2 SCT SIX6 SLAMF7 TBCCD1 TMEM268 TNFRSF13C ZFP36L1

Column: 41598_2023_38681_MOESM1_ESM.pdf-486-TUBA1C
Caption: statistically significant increase of Myc in normal compared to tumour tissue (Supplementary file, Fig. **S1**)  Supplementary Information
Genes (27): CABP2 CARD11 CD52 COL11A1 CYBRD1 EMILIN1 ENTPD7 GPRIN1 ITGB3 KIR3DL2 KLF10 KLRC2 MAP3K14 NFAM1 NKG7 NOD2 NUP98 PAPPA PRICKLE1 RBMS3 SASH3 SLC9A9 STING1 TLR4 TNFAIP1 TRIM22 VCAN

Column: 41598_2023_38681_MOESM1_ESM.pdf-486-MDFI
Caption: statistically significant increase of Myc in normal compared to tumour tissue (Supplementary file, Fig. **S1**)  Supplementary Information
Genes (26): ARPC5 BMP1 CD200R1 CD40LG CNKSR3 CSRNP2 DUSP14 F13A1 GAPT GFI1 HLA-DOB ICOS IKZF1 MAFF MS4A1 MTCL1 PPP1R12A RESF1 RHOB SACK1G SOD2 STK10 SYNCRIP TMEM212 VEGFD YBX3

Column: 41598_2023_38681_MOESM1_ESM.pdf-486-FCER2
Caption: statistically significant increase of Myc in normal compared to tumour tissue (Supplementary file, Fig. **S1**)  Supplementary Information
Genes (26): ADCY7 ALOX15 CASP4 CD1A COL4A2 COLEC12 EMP1 FCRL1 GADD45B GPR174 HLA-DOA IFITM1 MALT1 MS4A3 MSC NGFR NRP2 PDIA4 RAB23 RYBP SGTB SRSF12 TMEM39A TMEM45A VWF WIPF1

Column: 41598_2023_38681_MOESM1_ESM.pdf-486-APOBEC3D
Caption: statistically significant increase of Myc in normal compared to tumour tissue (Supplementary file, Fig. **S1**)  Supplementary Information
Genes (26): BAG5 CACNA1I DISC1 FAM53C FJX1 FMOD GFRA1 HAPSTR1 HFE KLF7 KPNA2 LAIR1 LIMD2 MT1A MTHFD2 MYD88 MYOD1 NRP1 PHF20 PRR11 REG1A SIX3 SLC1A3 SOCS5 SPN TXNDC5

Column: 41598_2023_38681_MOESM1_ESM.pdf-487-MMP23A
Caption: statistically significant increase of Myc in normal compared to tumour tissue (Supplementary file, Fig. **S1**)  Supplementary Information
Genes (24): BATF BEND6 CD14 CD22 CHRNE CORO1A EOMES ERCC6L GASK1B KDM5A LIX1L MEX3A OTUD4 POSTN PPM1D PRAMEF4 SIRT1 SLAMF8 TAS2R43 TIGAR TM4SF4 TMEM196 TOP2A TREM1

Column: 41598_2023_38681_MOESM1_ESM.pdf-487-GLI1
Caption: statistically significant increase of Myc in normal compared to tumour tissue (Supplementary file, Fig. **S1**)  Supplementary Information
Genes (27): AGAP2 ANP32D ATP2B4 BARD1 C1QB CCL13 CD6 CHRNA6 CPA3 FAR2 FCGR2C GPR161 HK3 HKDC1 HLA-A HRH4 HSP90B1 IFNGR1 IL17REL KDM5B KLHL29 MSR1 NBPF14 NLRC3 S1PR2 SP9 TESPA1

Column: 41598_2023_38681_MOESM1_ESM.pdf-487-ZNF460
Caption: statistically significant increase of Myc in normal compared to tumour tissue (Supplementary file, Fig. **S1**)  Supplementary Information
Genes (27): CCN2 CD1C CDKN2B CMTM3 FAM114A1 FERRY3 FOXN2 GMFG HCST LRRC15 LY6H LY96 MAP7D1 PARP8 PRKCB RBM24 RNF19B S100B SAMD3 SIRPG SPIB STAT4 TASL TXLNA UBAP1 VAV1 VGLL2

Column: 41598_2023_38681_MOESM1_ESM.pdf-487-SIGLEC14
Caption: statistically significant increase of Myc in normal compared to tumour tissue (Supplementary file, Fig. **S1**)  Supplementary Information
Genes (26): ABCC9 ACTRT2 CD74 CDH6 CPZ DDR2 DLGAP1 EFNA1 FCER1G FHL3 GPR55 IL16 IL1B IRAK3 KRT8 MATN3 MC4R NFKB2 PRPF38A PTEN PTGS2 SNX20 SYN1 SYNC TGFBI YWHAG

Column: 41598_2023_38681_MOESM1_ESM.pdf-487-DTHD1
Caption: statistically significant increase of Myc in normal compared to tumour tissue (Supplementary file, Fig. **S1**)  Supplementary Information
Genes (26): ADCYAP1R1 ARHGDIB ASZ1 B3GNT7 CEACAM4 CLEC9A CSTA CTSW EREG ETV7 FERMT3 HSPA5 ITGAD KCTD20 KIF21B LAT2 MAPRE1 NFKBIE OSR1 PDGFRA PLEKHO1 PMAIP1 PRELP RNASE6 SKIL TRABD2A

Column: 41598_2023_38681_MOESM1_ESM.pdf-487-BMP2
Caption: statistically significant increase of Myc in normal compared to tumour tissue (Supplementary file, Fig. **S1**)  Supplementary Information
Genes (27): ADGRE1 CCR5 CRISPLD1 DEGS1 FOXO3 GNG2 GPC4 HRK INMT KLRC1 KRT26 LPGAT1 MEF2D NCR1 NLGN2 PARVG PCDHB15 POU2AF1 PTCRA PVR RIPK1 SERPING1 SP140 SPON2 TLR6 TYROBP ZNF365

Column: 41598_2023_38681_MOESM1_ESM.pdf-487-IL27RA
Caption: statistically significant increase of Myc in normal compared to tumour tissue (Supplementary file, Fig. **S1**)  Supplementary Information
Genes (27): ABCA6 ARHGAP11A BRCA2 CDC7 CHCT1 CMA1 CRP CXCL11 ELANE GBGT1 IFIT3 IL10 ITGAX KRTAP4-11 MS4A6A P2RX5 PCDHGA5 PPFIBP1 PRAME PYGL RARRES1 REG1B RRS1 S100A16 TLR2 UBC VSIG4
